Paper: PMC11784501
Source: Rummagene, which extracts columns of genes from supplementary tables. Genes are given as human symbols even where the study used another organism, and not in the table's order.

Column: mmc1.pdf-2-Gene; mmc2.pdf-10-Gene
Genes (20): ABCA3 ALB CXCR4 CYP2C19 EOMES FOXA2 GATA4 GATA6 HNF4A INS LAMP3 MAFK NKX2-2 NKX6-1 PDX1 SERPINA1 SFTPB SFTPC SOX17 TEAD3

Column: mmc2.pdf-4-Unnamed_3
Genes (5): BMP2 FGFR2 FOXA1 SHH SOX17
